Paper: PMC3709680
Gene lists read by software from the paper's tables and supplementary files (Rummagene). Names were converted to human gene symbols, whatever the organism studied; row order is not kept.

Column: supp_rrt010_rrt010supp_table3.xls-Sheet1-Gene_name
Caption: Supplementary Data
Genes (393): RPL10A, PFN1, ERP44, P4HB, H2BC3, NDUFAB1, IQGAP1, SF3B1, PPP1R14B, AHCY, GIPC1, DHX15, ARHGDIA, EEF1G, PDIA3, EIF2S1, NPLOC4, GLO1, RPL4, PSMA3, RCN1, PHB1, DHX9, PTPN11, VCPIP1, LMNB1, FBL, FABP3, HSP90B1, MDH1, PRDX3, HNRNPA3, HNRNPM, LRPPRC, GDI2, PSMA5, SRSF2, TRMT5, H2AC19, RPL26, ATP5ME, IMPDH2, PPIB, RPS15, TPP1, PRDX5, PPP2R1A, RAN, ANXA6, NACA, TUFM, C1QBP, METAP2, NNT, PEPD, U2AF2, MRPL12, DDX21, VPS35, RBM14, CALU, CFL1, EIF3I, SSRP1, S100A11, RPS3A, GAPDH, TPT1, ILF2, RPS21, LACTB2, CUTA, HNRNPD, TPI1, IGF2BP1, OTUD6B, NQO1, APP, ACAA2, TNPO1, PSMA1, METAP1, EIF3E, S100A1, HNRNPA2B1, SF1, RPL9, EEF1A1, DDTL, GPNMB, PYGB, RPS15A, RPS8, GSPT2, RPL5, YWHAQ, FKBP3, RPLP0, AK2, SPTBN1, NUDT5, CCT6A, RPL3, PARK7, RPL6, H4C11, NARS1, TPM3, ATIC, GNS, ACTR3, PSMB5, EIF4A1, SRSF10, RPS19, WDR1, HNRNPK, CAP2, ATP5F1C, CYCS, HBA2, TKT, VCP, TRAP1, SLIRP, ENOPH1, RAB32, CS, ANKS1A, PFAS, MYH9, ACO2, VIM, DLD, CSE1L, CCT5, RPL30, F2, G3BP1, LUC7L2, SF3A1, CANX, EPB41L3, SUPT6H, XRCC6, FSCN1, PGK1, FKBP1A, RBMX, HDAC2, HNRNPA1, SUPT5H, PSMD6, SNRNP70, NPM1, PHB2, RPN2, HSPB1, HSPA4, ELAVL1, PRPF19, ARF1, PSAP, MYBBP1A, GPI, PMEL, ABHD14B, CTTN, RPS23, PSME2, SF3B5, CLINT1, KRT9, NAP1L4, TXNDC5, ATP6V1B2, RO60, EPRS1, MYH10, MAP4, ANXA5, XRCC5, ACP1, MTCH2, CLTC, HNRNPR, CAND1, VPS11, UQCRC1, PSMD11, CD2AP, FEN1, GGH, RPL12, PLS3, SDCBP, EIF6, PRKDC, MATR3, LGALS3, PTGES3, ATP5F1B, FKBP4, EIF3F, DDX1, NSF, SHMT2, RBM12B, ALDOA, LYPLA2, RPN1, PSMD7, SNRPD1, KGD4, HNRNPL, SDHA, PRPF4, DARS1, UBA52, ILF3, SF3B4, TRMT112, VDAC1, YWHAZ, RPLP2, RPS2, PSME1, BCLAF1, HNRNPF, HSPA9, PPA1, SFPQ, PDIA6, AIMP2, EEF2, FH, EIF3M, TALDO1, WARS1, BLVRB, SGTA, SERBP1, IDH1, CCT8, OTUB1, RPS3, RUVBL1, PDIA4, PABPC1, BYSL, GANAB, BLMH, HYOU1, MRPS6, SERPINH1, DDX17, PSAT1, TUBA1B, CTSB, CALR, PSMB1, CCT3, XRN2, YWHAG, HSPD1, RAB3GAP2, LMNA, HNRNPU, H2BC12, CLIC1, UGGT1, GLUD2, PRDX1, NEDD8, SPTAN1, PGAM1, PPHLN1, RPSA, HSP90AA1, EZR, NAP1L1, MDH2, TXN, FASN, PRCC, SKP1, HINT1, ITIH2, DBI, NUDT21, YWHAE, UBQLN1, LDHA, FAU, RDH11, MAT2A, ACTA1, HSPA8, KRT1, YWHAB, PA2G4, PSMC4, PKM, TYRP1, RPL27, DYNC1H1, HNRNPAB, IPO7, UQCRC2, RPS7, NUCLEOLIN, TRIM28, CHAMP1, RPS4X, UBE2N, POR, CSTB, THRAP3, NHERF1, VAT1, SSB, PPP2CA, GSTP1, LYPLA1, CAP1, SORD, RAB38, DUSP3, ARPC2, G6PD, PRKAR1A, ENO1, NUDC, ACLY, SLC25A1, NME2, PEBP1, ANXA2, UBA1, HSPA1B, RPS10, ANP32A, NONO, MIF, BLVRA, HNRNPH1, HSP90AB1, PARP1, RPL15, KPNB1, SLC3A2, EIF3A, ATP5F1A, ACTN4, MAPRE1, RPL21, RPL31, DDX3Y, HDHD3, RPL10L, CSNK2B, PIR, ATP5F1D, NAXE, DSTN, U2AF1, AARS1, OAT, HNRNPA0, HSPE1, DPY30, ACTB, LDHB, IDH3A, MYDGF, HMGB1, AP3B1, KRT2, DDX5, PLOD3, RPL38, CCT7, CALM2, RSL1D1, STIP1, HUWE1, PRPS1L1, CD44, RAB7A, PPIA, ZNF787, FLNA, DDX24

Column: rrt010.pdf-4-Unnamed_2
Genes (34): YWHAB, HSPA9, PHB2, MYBBP1A, PRDX3, TXN, NAP1L4, LGALS3, GAPDH, HSPA8, GPI, LDHB, PRDX5, HSPH1, PGK1, PSMD11, FKBP4, MAPRE1, NAP1L1, ANKS1A, HSPD1, PRKDC, HSP90B1, TXNDC5, THRAP3, PSMD7, HSPA1B, HSPB1, YWHAE, PHB1, CAP1, TRAP1, CD44, S100A11

Column: rrt010.pdf-6-Unnamed_2
Genes (23): PSMA1, MIF, PTPN11, NUCLEOLIN, CCT5, PSMC4, SFPQ, TRIM28, PSMB5, CFL1, ILF3, CCT7, PSMD11, EPRS1, GLO1, RAN, CCT8, CCT3, CCT6A, H2AC19, NHERF1, UBE2N, DUSP3

Column: supp_rrt010_rrt010supp_table1.xls-Sheet1-Gene_name
Caption: Supplementary Data
Genes (729): TNPO1, RAB11A, MCM2, PPHLN1, MARCKS, CACYBP, XRCC5, RPS17, HNRNPA2B1, GNB1, ARF1, GRB2, HMGB1, MANF, NRCAM, VIM, ILF2, UROD, RPL36A, ENOPH1, CSE1L, HNRNPL, PSMA2, PRDX3, ZNF207, SNRNP40, HNRNPD, AIFM1, TPT1, YWHAZ, CAPZB, MMGT1, EIF1AY, UQCRC1, RPS15A, DDTL, FKBP4, TXNRD1, HSPA9, H3C14, WARS1, AP3B1, ALDH1B1, VCP, DFFA, UBE2N, CAD, HSPA1B, VPS4A, VPS35, ATP5F1C, EIF2S1, PTMS, NDUFA8, PSMB1, GSTP1, IDH3A, SMC4, PRKAR1A, VASP, PDHA1, HSP90AB1, PMVK, MTCH2, S100A1, PAK2, PSMA7, AHCY, YWHAG, CLINT1, HSPA4, DHX15, METAP1, RPS4X, EIF3H, RBM12B, EIF3G, LAP3, MRPL39, NDUFAB1, TUBA1B, ANP32A, LTF, CSNK2B, CAP1, NEFH, RANBP1, RPL38, PYCR1, RTCB, RPL10A, CALR, IPO5, POLR2I, PLIN2, GFER, PTMA, C1QBP, B2M, ATP5PB, ATP6V1A, STIP1, CCT7, RPL3, ATP5ME, RPL22, RPL9, YWHAB, GAPDH, SRSF3, SGTA, NES, TPM3, RPL12, PDIA4, MEMO1, PHB1, RPS3, DDX21, SERPINB6, NUCB1, DCTN1, SF3B2, KGD4, XRCC6, SH3BGRL, REXO4, CHD4, FSCN1, CAPRIN1, CTCF, RBBP7, EEF1D, PABPC1, RPS18, TRMT5, NAP1L4, SEC16A, RPL23, RBBP4, LYPLA1, KRT2, ALDOA, KRT1, DECR1, AHSG, HNRNPR, NUDC, CD44, PTGES3, EEF1B2, ALDH18A1, NUDT5, YWHAQ, AFP, FAU, TYRP1, SERBP1, PRKCSH, AHSA1, RAB7A, NPLOC4, DBI, NHLRC2, PRPS1L1, DLD, PIR, YTHDF3, FKBP1A, HNRNPH2, RPL7, PSMA6, SACK1H, KHSRP, RPN2, CCT5, PPP2CA, PRPF19, RSL1D1, DDX3Y, ACTB, PCNA, MAP4, SUCLG1, RPL21, PHPT1, PSMB7, SNRPN, SRSF10, HS1BP3, FUBP1, LDHB, ACY1, PDCD6, HDAC2, HINT1, CSTB, TALDO1, SMC3, ZC3H14, PSMD3, NSF, MSI2, GNS, FLII, PPIA, HBA2, TKT, PSAT1, CYB5A, HDHD3, PCYT1B, P4HB, PSMB5, PCK2, NANS, ADNP, RAN, GRN, IPO4, NAA10, GLO1, HUWE1, DNAJA2, CANX, IDH1, NCLN, RPS3A, PYCR2, CLIC4, LGALS1, PRDX1, MRPL12, H2BC3, PSMD7, RBM14, PGAM1, ACACA, SAFB2, RPL15, GTPBP4, ENO1, PGK1, TRIM28, PTRHD1, FASN, TUFM, LIN7A, GPNMB, PRDX5, ATIC, LSM1, ATP6V1G1, RPS7, RPS11, ANXA6, H2BC12, RNF113A, PBK, PA2G4, MYDGF, PAFAH1B2, LUC7L2, NME2, BYSL, UBA52, CKMT1B, COX6B1, TUBB3, ESD, CALD1, FKBP3, CALU, FASTKD4, PRDX4, PRKDC, CYCS, SNRPD2, RCN1, PAPSS1, PKM, RDH11, DDX24, RPL36, PTPN11, EIF3E, NAA38, STOML2, PFDN6, RAB3GAP2, NARS1, PTGES2, PPP1R14B, ANP32B, HNRNPM, PLEC, ZNF787, EMD, NUMA1, VAT1, DDX42, DNAJB6, TMPO, RARS1, EIF4A1, IGF2BP1, NHERF1, ADI1, LRRC47, EIF3A, VCPIP1, LARS1, EPRS1, IDI1, RPS23, HNRNPK, CCT2, ELOC, NEDD8, RPL4, MBLAC2, DYNC1H1, RPLP0, CSTF1, FOXK1, EIF3K, HNRNPU, EEF1G, MDH2, RTRAF, CELF1, XPO5, H3C7, ACLY, RPL13, PACSIN2, KIF5B, H2AC19, UQCRC2, UBE2L3, ERO1A, RPS6KA3, NUCB2, ERP44, RUVBL2, TOP1, PEBP1, HNRNPAB, RPN1, RPS2, CAP2, ABHD14B, KRT9, ACTR3, ANXA2, CFL2, GUK1, TBCB, MYH9, KIN, SKP1, RCC2, SF3A2, UBQLN1, BLMH, U2AF1, LMNB1, SOD1, RUVBL1, PPP2R1A, UQCRB, PRDX2, BLVRB, PLOD3, MRPS18B, SLC25A1, VAPA, DARS1, LRPPRC, SFPQ, ACAA2, RPL5, DNPH1, UFC1, HSPD1, ABCF1, RPL31, ZC3HAV1, IPO7, PPP2R2A, RACK1, HSPH1, OAT, SDCBP, APRT, PSMC4, HSP90B1, MAN2B1, RPS21, EIF3F, IKBIP, CCT4, TRAP1, TPI1, SUPT6H, PSMA3, HSP90AA1, SLIRP, FLNC, ACTN4, FTH1, TRMT112, FABP5, OLA1, RTN4, RPS12, NACA, NNT, GLUD2, MACROD1, SLC3A2, RPL22L1, PSMB6, SKIC8, MATR3, HADHB, MCM7, CORO1B, IDE, ANKS1A, ST13, FH, RBMX, METAP2, CCT6A, PSMD2, PPIF, DUSP3, EIF4B, GIPC1, YWHAE, CCDC124, POR, NONO, HYOU1, YBX1, RPL10L, PSMD6, RPS10, CLTC, LGALS3, PMPCA, G3BP1, CRYZ, DNAJA1, ARHGDIA, SORD, APP, RPS5, TECR, CYB5R3, ATP5F1B, RBM12, GSPT2, PPP1R8, BCAN, BLVRA, GOT2, CHAMP1, RPL27, YARS1, EOGT, EDF1, PPP1CC, ARPC2, AIMP2, MAT2A, MRPL47, BAG2, NPM1, MAT2B, COLGALT2, TRIP6, HSPE1, EIF3I, HSPA8, EEF2, MDC1, PRCC, PAIP1, SNU13, RPL19, RO60, THUMPD1, HNRNPA3, PFN1, STUB1, NQO1, SF1, IDH3B, PRPF4, KARS1, HNRNPA1, SF3B1, SF3A1, BCLAF1, PSMB2, IQGAP1, CCT3, LDHA, MCM6, PDLIM1, TSN, EIF3D, GSN, GRHPR, SRPK2, NME1, GPI, G6PD, FBL, CS, PLS3, CORO1C, SRSF9, GSTO1, PSMA1, RPRD1B, EIF4A3, MSN, IMPDH2, CLIC1, DUT, MDH1, NASP, RPS13, RAC1, KHDRBS1, DNM2, STRAP, BOP1, PSME2, QPRT, EIF1, RPL30, RPS19, PDIA6, DDX1, PDIA3, PPP6R3, DPY30, SNRPD1, ATP5F1D, DBN1, PAFAH1B3, NDUFS3, AARS1, TXN, MAGOH, ANXA5, GART, MCM4, PSMC2, ATP2A2, ELAVL1, FUS, NAP1L1, F2, DDX17, MAPK1, SRP9, TAGLN2, RPL8, CTSB, UBE2I, RPS28, DDX5, SRSF2, DNAJB11, TUBA1C, PEPD, VDAC1, TXNDC5, AK2, RAB38, GANAB, BAG6, FKBP14, LMNA, RPS15, RPLP2, UBA1, RRBP1, ERH, RPA2, GDI2, ACTA1, PMEL, SNRPD3, OTUD6B, CDK1, VPS11, MYL12B, CPVL, SRSF6, CBX3, SF3A3, ATP5F1A, SNRNP70, PARK7, CTTN, PSMA5, EEF1A1, PDCD5, EIF3M, PPA2, CRKL, PWP1, SF3B5, H2AX, SSRP1, CFL1, PSAP, S100A11, NEU1, EIF2S3, THRAP3, GOT1, SDHA, NPM3, EPB41L3, PSMD11, SPTBN1, DNPEP, DSTN, WDR1, IGF2R, DPYSL2, NUCLEOLIN, TPP1, TTLL12, CALM2, RAP1A, SF3B4, ATP6V1B2, HNRNPLL, OTUB1, ILF3, SHMT2, FLNA, PSME1, MAP2K2, U2AF2, MYBBP1A, TCOF1, MTAP, CD2AP, RPS20, EZR, ACO2, FEN1, ACIN1, H4C11, KPNB1, ADH5, DHX9, HMGB2, PES1, MAPRE1, HNRNPH1, MYH10, TAF15, CUTA, NUP54, SERPINH1, EIF6, AKR7A2, LACTB2, LYPLA2, UQCRH, ACP1, RPSA, ETHE1, PLOD1, RPS14, ACADSB, FABP3, TBCA, MRPL27, MIF, GGH, XRN2, SSB, PHB2, RPL37A, PSMD14, HSPA2, SPTAN1, GC, ERP29, HSPB1, CCT8, NUDT21, RAB32, PARP1, EIF4H, CNPY2, MRPS6, HNRNPA0, PFAS, PSMC5, PPIB, UGGT1, SUPT5H, RPL26, CAND1, H1-2, NAXE, HGH1, HNRNPF, AHNAK, RPL6, PPA1, RPS8, LMNB2, PYGB, PSIP1, H3-3A, GSR

Column: supp_rrt010_rrt010supp_table2.xls-Sheet1-Gene_name
Caption: Supplementary Data
Genes (522): IMPDH2, PABPC4, PKM, RPL18, GCN1, SF3B1, FSCN1, CRAT, VDAC2, SFPQ, TRMT5, H2BC12, LRPPRC, NPLOC4, AP3B1, NUCLEOLIN, RPL27, SRSF10, IQGAP1, C1QBP, ACTA1, XRCC6, NDUFV1, HDHD3, MAPK6, HDAC2, PLS3, OTUD6B, OTUB1, CCT6A, YWHAE, RAD23B, UBQLN1, RCN1, ACAA2, RPLP2, G3BP1, MPST, PDXK, RSL1D1, RPL26L1, SF3B4, TRA2B, ENOPH1, ALDH5A1, PPP2R1A, AIMP2, PTBP1, USP9X, IGF2BP1, CS, KCNAB2, PSMB1, RDH11, EIF3M, ACP1, VIM, FABP3, RPS3, AARS1, RPL21, NUP50, EIF3F, RPL28, GIPC1, H2AC21, ATP5F1B, TPI1, ITIH2, LMAN1, LMNB1, ATIC, RPL26, ACTN4, DSTN, RPL38, CALU, TUBB6, HNRNPL, ARHGDIA, HNRNPH1, GLS, ACLY, PPA1, RAB38, VDAC1, RPL27A, SND1, UBL7, CTSB, CUTA, RPS6KA1, RPL3, SSRP1, SORD, MRPS6, NONO, GANAB, SLIRP, WARS1, CSE1L, PPHLN1, PPIA, DUSP3, NDUFA9, PA2G4, PLRG1, SLC25A5, CCT8, HNRNPD, P4HB, PYGB, SDHA, FH, FLG, EIF3B, PSMD6, PPP2CA, PSMC4, NUP133, PRMT1, SERPINH1, HNRNPA3, TALDO1, ARPC2, KRT9, SRSF7, CSNK2B, SPTAN1, SUPT6H, POR, LDHA, PGD, GSPT2, H2BC3, SF3B5, HNRNPU, PSMD7, DDX21, BROX, TKT, ACOT9, PTPN11, DDX6, GSS, CCT7, SNRPD1, RPL12, MTCH1, VAT1, MYBBP1A, RPS15A, RPS21, RPL4, TRAP1, SNRNP70, MBNL2, MAT2A, RPL30, APIP, NDUFS2, METAP1, ATP5F1C, HAX1, PHB1, HNRNPC, SELENBP1, SDCBP, ATP5F1D, CANX, CTTN, OAT, NME2, CBS, DSTYK, PEBP1, FKBP2, PRKDC, KRT1, ANXA6, SKP1, MYH10, PSMB5, TPM3, GNPDA1, CYCS, EIF3E, ACO2, EIF4EBP1, TPT1, PSAP, ATP5PD, HEXB, RAB3GAP2, PSMD11, PSMA1, PRDX1, PDIA3, PIN4, ARHGAP1, ENO1, ACTB, MYO1C, ACADM, TXN, HSPB1, EIF6, PPP1CB, FAU, LUC7L2, LTA4H, NNT, CCT5, RBMX, CTSD, RBM12B, NDUFAB1, NPM1, SHMT2, EIF4A1, MYH9, NEIL2, RAN, PARK7, NAP1L4, TUFM, TRIM28, GDI2, PLOD3, ANXA11, S100A1, TNPO1, DHX15, PRKAR1A, BCLAF1, PMEL, DHX9, ANXA5, SF3B3, YWHAG, STIP1, RANBP2, NLN, AKR1B1, PPP6C, ZNF787, G6PD, HYOU1, CAP2, NUDC, CALR, UBA1, HNRNPA2B1, ARF1, IMPA1, PHB2, RPS16, HSPE1, RAB5A, HNRNPM, DKC1, KGD4, HSPA9, MYDGF, RAB32, SSB, AHCY, CHAMP1, NCBP1, RPN1, RPL9, EIF3I, NQO1, HBA2, U2AF2, RPL15, SUPT5H, HSP90AB1, WDR1, ALB, NACA, MATR3, DBI, EIF2S1, GNS, DERL1, PRCC, EEF2, PRPF4, EPB41L3, ELAVL1, PRPS1L1, ACTR3, RPS15, NAXE, SERBP1, LMNA, DPY30, CD2AP, CAP1, ERP44, RPL5, HNRNPDL, DARS1, HSPD1, HSP90B1, EIF5A, FEN1, H4C11, FKBP3, HDGF, UBE2N, VPS35, UQCRC1, SLC25A1, UPF1, PIR, SRSF2, LARP1, FKBP4, TOMM40, IMMT, MAPRE1, PSMA3, RPL6, GPNMB, METAP2, PSME2, ATP6V0A1, MPC2, RPSA, THRAP3, MIF, ARL8A, GPI, RPN2, PABPC1, NUDT21, MTCH2, HUWE1, TSNAX, NSF, DDX5, PRDX5, NUDT5, GGH, SET, ILF3, PGAM1, PSAT1, NT5DC3, SF1, PSME1, EIF3A, TFG, COPG2, HK1, F2, RBM22, YWHAB, CAND1, EPS8, RPS24, NUP160, POLDIP3, ABHD14B, ACAT1, BLVRB, TPP1, PRDX6, LYPLA1, RPS23, TRMT112, BLMH, BANF1, DDX17, NHERF1, PDIA4, UBA52, NUTF2, HSPA4, H2AC19, ALDOA, KPNB1, RPS2, CLINT1, TXNDC5, SGTA, SF3A1, H2AZ1, ATP6V1B2, DDX1, EEF1G, TUBB, HNRNPF, GTF2E1, FLNA, RPLP0, CRK, SPTBN1, S100A11, PTER, VCP, CLIC1, HSP90AA1, DDX3Y, PSMD13, RBM39, HSPA8, HSPA5, UGGT1, VCPIP1, TUBA1B, BLVRA, GLO1, RPS3A, IFI30, KRT2, RBM3, EIF3L, NEDD8, HNRNPA0, MRPL12, ILF2, NOP2, U2AF1, IDH1, RAB7A, ANP32A, CCT3, CLTC, PFAS, HSPA1B, IPO7, HNRNPR, PTGES3, CFL1, PNPO, EEF1A1, CD44, NOP56, PPP1R14B, DDX24, CCDC47, EMC2, TYRP1, RO60, PITRM1, RPS19, LYPLA2, PSMA5, ATP5F1A, ATP5ME, IARS1, MRPL13, MAP4, HNRNPK, MDH2, LACTB2, DYNC1H1, DDTL, HNRNPAB, RPL31, BYSL, RBM14, KRT73, HMGB1, RUVBL1, LDHB, XRN2, PGK1, PFN1, RPS10, PDIA6, PRCP, RPS8, GLUD2, EBP, PRDX3, MDH1, SLC3A2, LGALS3, ANXA2, YWHAQ, CALM2, PEPD, NAP1L1, XRCC5, ANKS1A, SEC24A, UQCRC2, MYL6, NUP153, FBL, FASN, RPS4X, AK2, CSTB, RPL10A, LAMP1, SHC1, GSTP1, RPL11, YWHAZ, EZR, GAPDH, PRPF19, VPS11, WDR36, HINT1, PPIB, XPO1, HNRNPA1, FKBP1A, APP, DLD, PARP1, EPRS1, IDH3A, NARS1, RPL10L, RPS7

Column: rrt010.nxml--Gene_name
Caption: In Table **2**  Partial list of the overlap proteins identified with more than two-fold changes in one SILAC experiment at leastMAPRE1MYBBP1ANAP1L1NAP1L4PHB1PHB2PRKDCPSMD11PSMD7S100A11THRAP3YWHABYWHAEANKS1ATXNTXNDC5PRDX3PRDX5TRAP1CAP1CD44FKBP4HSP90B1HSPA1BHSPA8HSPA9HSPB1HSPD1HSPH1LGALS3XRCC5/ku86XRCC6/ku70GAPDHLDHBGPIPGK1TPI1LDHAPKM2ENO1ALDOACYCSDLDACO2SDHAACLYNNTFHMDH2NDUFAB1UQCRC1ATP5BUQCRC2RPS21RPL27RSL1D1RPL3RPSARPL13EIF3MRPS23EIF4BEPRSRPS7RPL4EIF2S1RPL15RPLP0RPS3RPL5EEF1A1EEF1GACAA2CCT3CCT5CCT6ACCT7CCT8CFL1DUSP3GLO1HIST2H2AA4ILF3MIFNCLPSMA1PSMB5PSMC4PTPN11RANSFPQSLC9A3R1TRIM28UBE2N
Genes (92): EIF4B, PSMC4, UBE2N, MDH2, ACAA2, CCT6A, RPL4, RPLP0, DLD, RSL1D1, PTPN11, THRAP3, EEF1A1, TXN, PHB1, ALDOA, RPL15, HSPD1, RPL3, GAPDH, LGALS3, RAN, CCT5, PSMA1, RPS23, ATP5F1B, HSP90B1, PHB2, RPS7, NUCLEOLIN, NAP1L4, MYBBP1A, CCT3, GPI, ANKS1A, CD44, PGK1, RPS21, CCT7, MAPRE1, NDUFAB1, RPL13, TRAP1, CAP1, CYCS, LDHB, HSPB1, PRDX3, YWHAB, DUSP3, TRIM28, HSPA9, HSPH1, MIF, TPI1, EIF2S1, PSMD11, CFL1, PKM, PSMD7, TXNDC5, YWHAE, CCT8, SDHA, ACO2, ENO1, NHERF1, LDHA, EPRS1, RPSA, H2AC19, EEF1G, PRDX5, NNT, FH, GLO1, PRKDC, HSPA1B, FKBP4, NAP1L1, RPS3, RPL27, UQCRC1, UQCRC2, EIF3M, ILF3, HSPA8, ACLY, PSMB5, RPL5, SFPQ, S100A11
